Paper: PMC8223001 (part 3 of 6)
Source: Rummagene, which extracts columns of genes from supplementary tables. Genes are given as human symbols even where the study used another organism, and not in the table's order.

Column: Table_1.XLSX-DEGs_in_11_MacaqueBrain_regions-Unnamed_21
Genes (2203): A2M, A4GALT, ABCA5, ABCA7, ABCA8, ABCB11, ABCC3, ABCG4, ABHD3, ABI3BP, ABLIM1, ABLIM2, ABTB1, ABTB3, ACAA2, ACACB, ACADS, ACADVL, ACLY, ACOT12, ACP6, ACSBG1, ACSF2, ACSL3, ACSS1, ACTN2, ACTR3, ACYP2, ADAM11, ADAM23, ADAM33, ADAMTS1, ADAMTS14, ADAMTS15, ADAMTS16, ADAMTS3, ADAMTS8, ADAMTS9, ADAMTSL1, ADAMTSL2, ADARB1, ADCY1, ADCY2, ADD2, ADGRA1, ADGRD1, ADGRE5, ADGRG2, ADGRG6, ADK, ADNP, ADORA2B, ADORA3, ADRA1D, AEBP2, AFAP1L2, AFG2B, AGBL1, AGBL4, AGBL5, AGFG1, AGFG2, AGGF1, AGO4, AGRN, AGT, AGTPBP1, AGTRAP, AHCYL1, AHNAK, AHNAK2, AIFM2, AIFM3, AK5, AKR1C3, ALAS2, ALCAM, ALDH1A1, ALDH1L1, ALDH4A1, ALDOC, ALG3, ALK, ALOX12B, ALOXE3, ALPK1, ALPL, ALX3, AMDHD1, AMIGO2, AMMECR1L, AMOTL2, ANGPTL2, ANGPTL4, ANK1, ANKEF1, ANKRD33B, ANKRD34C, ANKRD45, ANLN, ANO1, ANO3, ANXA11, ANXA3, ANXA6, ANXA7, AOAH, AOPEP, AP3M2, AP5M1, APAF1, APBB1IP, APLN, APOD, APOE, APOL2, AQP5, AQP6, AR, ARAP1, ARAP2, ARB2A, ARC, ARF3, ARF6, ARHGAP18, ARHGAP22, ARHGAP26, ARHGAP28, ARHGAP33, ARHGAP44, ARHGEF15, ARHGEF17, ARHGEF3, ARID4A, ARL1, ARL15, ARMCX2, ARMCX5, ARMCX6, ARRDC3, ARSI, ART3, ARVCF, ARX, ASAP3, ASB1, ASIC1, ASIC4, ASPA, ASPHD1, ASPN, ASTN2, ATG13, ATG7, ATOH8, ATP11C, ATP1A1, ATP2B1, ATP2B2, ATP2B3, ATP4B, ATP6V1C1, ATPAF1, AURKB, AUTS2, AVPI1, AVPR2, AWAT2, AZIN1, B3GALT2, B3GLCT, B3GNT2, B3GNT5, B4GALT5, B4GALT6, BAALC, BACH2, BAG2, BAG3, BAMBI, BATF, BBOF1, BBOX1, BBS9, BCAM, BCAN, BCAR3, BCAS1, BCL11B, BCL2L2, BCL7A, BCL9, BCLAF3, BDH2, BDNF, BEAN1, BEND6, BHLHE22, BHLHE40, BHLHE41, BIN2, BIRC2, BLNK, BMI1, BMP1, BMP2, BMP4, BMP5, BMP6, BMP7, BNIP5, BOC, BRD1, BRINP1, BRINP2, BTBD3, BTG2, BTN2A2, BUB1, BUB1B, C10orf90, C12orf75, C16orf89, C17orf100, C17orf107, C1GALT1C1L, C1QC, C1QTNF1, C1QTNF7, C1R, C1orf115, C22orf23, C2CD2L, C2CD5, C2orf80, C3, C3orf80, C8B, C8orf88, C9orf72, CA11, CA12, CA14, CA2, CA7, CA9, CABLES1, CABLES2, CABP5, CABP7, CACNA1F, CACNA1G, CACNA1I, CACNA2D3, CACNB2, CACNG3, CADPS, CADPS2, CALB1, CALHM2, CALHM3, CAMK2A, CAMK2D, CAMK2N1, CAMKK2, CAMSAP3, CAMTA1, CAND1, CAP2, CAPN7, CAPN9, CAPRIN1, CARHSP1, CARNS1, CARTPT, CASQ2, CAVIN1, CAVIN3, CBLB, CBLN2, CBLN4, CBR1, CBX2, CBX6, CBY1, CCDC112, CCDC120, CCDC14, CCDC149, CCDC158, CCDC3, CCDC47, CCDC71L, CCDC80, CCDC81, CCDC83, CCDC88A, CCDC88C, CCKBR, CCM2L, CCN2, CCND1, CCNG2, CCNY, CCNYL1, CCR10, CCR5, CCRL2, CD164, CD22, CD24, CD300E, CD36, CD53, CD59, CD69, CD74, CD86, CD9, CD96, CDC42EP4, CDC42SE2, CDC50A, CDCA8, CDH18, CDH2, CDH20, CDH22, CDH3, CDH7, CDH9, CDK14, CDK18, CDK19, CDK20, CDK5R1, CDK5R2, CDKAL1, CDKN1A, CDKN2C, CDKN3, CDYL, CEBPA, CEBPB, CELF3, CELSR3, CEMIP, CENPF, CEP135, CEP57, CEP78, CERK, CERS6, CFAP100, CFAP221, CFAP46, CFAP52, CGGBP1, CHDH, CHI3L1, CHL1, CHMP3, CHN1, CHPT1, CHRDL2, CHRM1, CHRM2, CHRM4, CHRNA2, CHRNE, CHST3, CHSY1, CIC, CISH, CKAP5, CLCN3, CLDN10, CLDN11, CLEC2L, CLIC4, CLMP, CLN6, CLSTN1, CLU, CMIP, CMKLR1, CMTM5, CMTM7, CMTR2, CNDP1, CNKSR2, CNNM1, CNOT4, CNOT6, CNP, CNTN2, CNTNAP1, CNTROB, COBL, COL16A1, COL18A1, COL1A1, COL1A2, COL23A1, COL26A1, COL3A1, COL4A1, COL4A2, COL5A1, COL5A3, COL8A1, COL9A3, COMMD2, COPZ2, COQ8A, CORO1C, CORO2B, CORO6, COTL1, CPLX1, CPLX2, CPM, CPNE2, CPNE4, CPNE5, CPNE6, CPNE9, CPPED1, CPS1, CPSF7, CPT1A, CRACDL, CREB3L4, CREBL2, CRH, CRHBP, CRISPLD2, CRMP1, CRYAB, CSF1, CSF1R, CSF2RB, CSNK2A1, CSPG5, CSRNP1, CSRNP2, CSRP1, CSRP2, CTDSP1, CTDSPL2, CTIF, CTNNB1, CTR9, CTSA, CTSC, CTSF, CTSH, CTSZ, CTTNBP2NL, CTXND1, CUL4B, CXCL14, CXCR2, CXCR4, CXXC4, CXXC5, CYB561A3, CYBB, CYLD, CYP27A1, CYP27C1, CYP2J2, CYP39A1, CYP46A1, CYRIA, CYSTM1, CYTH1, CYTH3, CYTH4, DAAM1, DAB1, DACH2, DACT1, DACT2, DAPK1, DAPK2, DAZAP2, DBH, DBN1, DBNDD2, DCAF11, DCAF12, DCAF12L2, DCAF15, DCBLD1, DCLK2, DCTN4, DCX, DDHD2, DDN, DECR1, DEGS2, DEPDC1B, DEPTOR, DERL1, DES, DGKA, DGKB, DGKD, DGKG, DGKZ, DHCR7, DHRS3, DHRS7B, DHX57, DIAPH1, DIMT1, DIO2, DIP2C, DIPK1C, DIRAS2, DISP3, DLEU7, DLX2, DNM1, DNM3, DNMT3B, DOC2A, DOK4, DOK5, DOK7, DOT1L, DPF3, DPYS, DPYSL2, DPYSL3, DPYSL5, DRAXIN, DRD1, DTX3L, DUSP10, DUSP15, DUSP3, DUSP7, DUSP9, DYNC1I1, DYRK2, E2F1, EBAG9, EBF1, EBF3, ECE1, ECM1, EDNRB, EEF1A1, EEIG1, EEIG2, EEPD1, EFEMP1, EFHD1, EFHD2, EFNB2, EFNB3, EFR3A, EFTUD2, EGFR, EGLN3, EGR1, EGR2, EGR3, EGR4, EHBP1, EHD1, EHD3, EHD4, EHHADH, EIF2D, EIF4E1B, EIF4E3, EIF5A2, ELAPOR2, ELAVL3, ELF2, ELFN1, ELL2, ELMO1, ELOA, ELOVL1, ELOVL7, EMCN, EML2, EML3, EMP2, ENAH, ENDOV, ENPP2, ENPP4, ENPP5, ENPP6, ENTPD1, ENTPD3, ENTREP1, EPAS1, EPB41L3, EPC1, EPC2, EPDR1, EPHA2, EPHA3, EPHA8, EPHB2, EPHB3, EPHX2, EPHX4, EPN2, ERBB2, ERC1, ERF, ERG, ERMN, ERVMER34-1, ESRRG, ETFDH, ETNK2, ETNPPL, ETS2, ETV5, EVA1A, EVA1C, EVI2A, EXOC4, EXOC6, EYA4, EZH2, F12, F13A1, F3, FA2H, FAAH, FAAP100, FADS2, FADS3, FAIM2, FAM107A, FAM107B, FAM110B, FAM117B, FAM13B, FAM161A, FAM163B, FAM167A, FAM89A, FANCF, FARP1, FAT4, FAXDC2, FBLIM1, FBLN2, FBLN5, FBLN7, FBN3, FBXL16, FBXL17, FBXL3, FBXO10, FBXO17, FBXO30, FBXO34, FBXO9, FCHSD1, FCHSD2, FCRL3, FDXACB1, FDXR, FES, FEZF2, FGD1, FGD3, FGF10, FGF12, FGF14, FGFR1, FGFR2, FGFR3, FGFRL1, FHIP2A, FHL2, FHOD1, FIBIN, FIGNL1, FILIP1, FKBP14, FMNL1, FMOD, FNBP1L, FOLR2, FOXG1, FOXO4, FOXP1, FREM2, FRMD3, FRMD4B, FRMPD1, FRZB, FSTL5, FUT1, FXYD1, FZD1, FZD4, FZD8, FZR1, G2E3, GAB3, GABARAPL1, GABRA1, GABRA3, GABRA4, GABRA5, GABRD, GABRG1, GABRG2, GAD1, GAD2, GADD45A, GADD45B, GAL3ST1, GALNT14, GALNT16, GALNT17, GALNT6, GALNT9, GALNTL6, GAREM1, GARNL3, GAS1, GAS2L3, GATB, GATM, GCA, GCH1, GCLC, GCNT2, GCNT4, GDF5, GEMIN5, GFAP, GFY, GHDC, GIMAP4, GIMAP6, GJB1, GJC2, GJD2, GLB1, GLB1L2, GLDC, GLRA2, GLRB, GLUL, GMIP, GMPR, GNAO1, GNAZ, GNE, GNG2, GNG7, GNPAT, GOT1, GPATCH1, GPC1, GPC2, GPD2, GPR12, GPR137B, GPR146, GPR150, GPR153, GPR156, GPR158, GPR161, GPR173, GPR176, GPR22, GPR3, GPR34, GPR37L1, GPR61, GPR68, GPR85, GPRIN1, GPRIN2, GPSM1, GRAMD1C, GRAMD2B, GRB14, GRIA1, GRIA3, GRIA4, GRIK1, GRIK4, GRIK5, GRIN1, GRIN2A, GRIN2D, GRIP1, GRM4, GRM7, GRN, GSDMA, GSDME, GSKIP, GSN, GSTA5, GSX1, GTPBP1, GTSE1, GUCY1B1, H1-2, H2BC5, HACD1, HAPLN1, HAPLN2, HAS2, HAS3, HAVCR2, HBB, HBEGF, HCK, HCLS1, HCN4, HDAC11, HDAC2, HDIP1, HES2, HES6, HES7, HEXB, HEXIM1, HEY2, HHATL, HHEX, HHIP, HIBADH, HLF, HMGCR, HNRNPLL, HOPX, HP1BP3, HPCAL4, HPDL, HPGDS, HPSE2, HR, HRK, HS1BP3, HS6ST2, HSDL1, HSDL2, HSPA12A, HSPA2, HSPA4L, HSPB6, HSPB8, HTR2A, HTR6, HTRA1, ICAM5, ICMT, ID3, IDH1, IFFO2, IFI16, IFIT1, IFIT5, IFITM10, IGDCC3, IGF1, IGFBP7, IGIP, IGSF1, IGSF11, IGSF3, IGSF9, IL11RA, IL12A, IL13RA1, IL13RA2, IL16, IL1RAP, IL34, IL4R, ILF3, INF2, ING1, INKA2, INPP5A, INPP5J, INPPL1, INSYN2A, IPO13, IQCJ, IQSEC1, IQSEC2, IRF1, IRF2, IRF8, ISLR2, ISOC2, ISYNA1, ITGA11, ITGA5, ITGA9, ITGAM, ITGB2, ITGB4, ITGB5, ITM2B, ITM2C, ITPKA, ITPR1, IVNS1ABP, JADE1, JADE2, JADE3, JAK1, JAKMIP2, JAM2, JCAD, JDP2, JPT1, JRKL, JUP, KANK2, KBTBD6, KCNA1, KCNA2, KCNAB1, KCNAB2, KCNB1, KCNC2, KCND1, KCND2, KCNE4, KCNF1, KCNH3, KCNH8, KCNIP2, KCNIP3, KCNIP4, KCNJ10, KCNJ11, KCNJ3, KCNJ4, KCNJ9, KCNK1, KCNK10, KCNK3, KCNQ4, KCNS1, KCNS2, KCNS3, KCNT1, KCTD10, KCTD12, KCTD14, KCTD15, KCTD16, KCTD17, KCTD7, KCTD8, KDM4B, KDM5B, KDM6B, KERA, KIAA0319, KIAA0408, KIAA1217, KIAA1755, KIDINS220, KIF18B, KIF1C, KIF21B, KIF2A, KIF3B, KIF3C, KLF15, KLF16, KLF7, KLF9, KLHDC3, KLHDC8A, KLHL1, KLHL13, KLHL14, KLHL29, KLHL35, KLHL4, KLHL7, KLHL9, KLK6, KMT5B, KNDC1, KPNA3, KRT1, KRT7, L1CAM, L3MBTL3, L3MBTL4, LAMB2, LAMP1, LAMP5, LANCL2, LATS1, LAYN, LBR, LCORL, LCP2, LDAF1, LDHD, LDLRAP1, LEF1, LEMD1, LGALS3, LGALS3BP, LGI1, LGI3, LGI4, LGR5, LHFPL2, LHX2, LHX6, LIAS, LIG1, LIMS2, LINGO4, LIPA, LIPJ, LITAF, LMAN1, LMCD1, LMNB1, LMO1, LMO2, LMO3, LMO7, LNPK, LOX, LOXL1, LPAR2, LPCAT2, LPIN2, LPL, LRATD1, LRP11, LRP4, LRRC3, LRRC38, LRRC3B, LRRC40, LRRC4C, LRRC53, LRRC75B, LRRC8B, LRRN3, LRRTM3, LSM11, LSM8, LSR, LTBP4, LTC4S, LUZP2, LY86, LYN, LYPD1, LYRM7, LZTS2, MAEL, MAF, MAFB, MAG, MAGEL2, MAL, MAL2, MAN1C1, MANSC1, MAOA, MAOB, MAP1B, MAP2K1, MAP3K11, MAP3K5, MAP4K5, MAP6, MAP6D1, MAP7, MAPK13, MAPK8, MAPK9, MARCKSL1, MARK1, MAST2, MAST3, MATCAP1, MATCAP2, MATN2, MBP, MCAM, MCEE, MCHR1, MCMBP, MCOLN3, MCU, MDFIC, MED17, MED29, MED8, MEF2C, MEIS2, MEOX1, MEOX2, MEPE, MERTK, METAP1, METRN, METTL9, MEX3A, MFAP2, MFAP3L, MGLL, MICAL1, MICAL2, MID1IP1, MINAR1, MINDY3, MITF, MLC1, MLF1, MLLT3, MLXIPL, MMP15, MMP24, MMP25, MMS19, MN1, MNDA, MOB3B, MOBP, MOCS1, MORC2, MOV10, MOXD1, MPP2, MPP7, MPZL3, MRAP2, MRC1, MRPS30, MS4A7, MSL1, MSRB3, MT2A, MT3, MTA2, MTFP1, MTFR1, MTMR6, MTPN, MTSS1, MVB12A, MX1, MYB, MYBL2, MYBPC1, MYC, MYCL, MYCN, MYH14, MYH3, MYH9, MYL9, MYLIP, MYLK, MYO16, MYRF, MYRIP, MYT1L, N4BP2L1, NAA60, NACC2, NAGK, NALCN, NAPB, NCALD, NCAM1, NCAN, NCAPG2, NCEH1, NCF2, NCKAP1L, NCOA1, NCOA5, NCOA6, NCOR2, NDC1, NDRG2, NECAB2, NECAB3, NECTIN1, NEDD9, NEO1, NES, NET1, NETO2, NEUROD1, NEUROD4, NEUROD6, NEUROG2, NFATC2, NFE2L2, NFE2L3, NGEF, NGFR, NHERF1, NHLH1, NHLH2, NHSL1, NIBAN2, NID1, NIM1K, NINJ1, NINL, NIPAL3, NIPAL4, NIPSNAP3A, NKAIN1, NKAIN2, NKIRAS2, NKX1-1, NKX6-2, NLGN2, NLGN3, NLK, NMB, NMT1, NMT2, NOD1, NOD2, NOG, NPAS2, NPAS3, NPPA, NPTX1, NPTX2, NPTXR, NPY1R, NPY2R, NPY5R, NQO1, NR1D1, NR1D2, NR3C1, NR3C2, NR4A1, NR4A2, NRAS, NRCAM, NREP, NRG1, NRGN, NRN1, NRSN1, NRXN2, NRXN3, NSD2, NSG1, NT5E, NTNG1, NTSR1, NUAK1, NUDT10, NUDT11, NUP88, NUP93, NXN, NXPH1, NYNRIN, OAF, OBI1, ODAD3, OGDH, OGDHL, OGN, OLFM1, OLFM3, OLFM4, OLFML2A, OLFML2B, OLIG2, OLR1, OMG, OPALIN, OPRD1, OPRK1, OR13G1, OR4K1, OSBP2, OSGIN1, OSGIN2, OSTF1, OTOF, OTOS, OVGP1, OVOL2, OXSR1, P3H2, PACS1, PACS2, PACSIN3, PADI2, PAICS, PAK1, PAK5, PAK6, PALD1, PALLD, PALM3, PALMD, PAM, PAMR1, PANX2, PAPOLG, PAQR6, PAQR7, PARD6G, PARM1, PARP12, PARP8, PARP9, PATZ1, PBRM1, PBXIP1, PC, PCBP3, PCBP4, PCDH8, PCDHB12, PCOLCE2, PCP4L1, PCSK1, PCSK2, PDCD4, PDE1B, PDE1C, PDE2A, PDE7A, PDE7B, PDE8B, PDGFB, PDGFC, PDGFD, PDGFRB, PDGFRL, PDK2, PDK3, PDLIM2, PDP1, PDPN, PDXK, PDYN, PDZRN3, PEA15, PELI1, PEX19, PFKFB4, PFKP, PGCKA1, PGGHG, PGM1, PGM5, PGRMC2, PHETA1, PHF19, PHF2, PHF21A, PHF6, PHOSPHO1, PHYHD1, PHYHIP, PHYHIPL, PIK3CB, PIK3IP1, PIK3R1, PIMREG, PIP4K2C, PIP4P2, PIP5K1B, PIP5KL1, PIR, PITPNA, PITX3, PKIA, PKIG, PKN1, PKP4, PLA2G5, PLAAT3, PLAT, PLCB1, PLCB2, PLCB4, PLCD1, PLCD3, PLCH1, PLD1, PLD5, PLEKHB1, PLEKHD1, PLEKHG2, PLEKHG3, PLEKHG7, PLEKHH1, PLEKHH3, PLK4, PLLP, PLP1, PLPP3, PLPP6, PLPPR2, PLPPR3, PLPPR5, PLS1, PLS3, PLXDC1, PLXNB2, PLXND1, PM20D1, PM20D2, PMP2, PMP22, PNCK, PNMA2, PODN, POLD1, POLD4, POLR1E, POPDC3, POSTN, POU3F2, POU6F1, PPARD, PPARGC1A, PPARGC1B, PPFIA2, PPFIA4, PPFIBP1, PPFIBP2, PPIP5K1, PPIP5K2, PPL, PPM1A, PPM1H, PPP1R13B, PPP1R14A, PPP1R17, PPP1R1B, PPP1R3A, PPP1R3C, PPP2R2C, PPP2R5C, PPP3CA, PPP4R3A, PPP6R1, PPT1, PPTC7, PRAG1, PRCP, PRDM10, PRELP, PREX1, PRKACB, PRKCB, PRKCQ, PRKD2, PRKN, PRL, PRMT2IP, PRNP, PROB1, PROK2, PROM1, PROX1, PRR18, PRR5L, PRRC1, PRRT4, PRSS12, PSD4, PSRC1, PTAFR, PTBP2, PTGDR2, PTGDS, PTGER3, PTGES, PTGR3, PTGS1, PTH1R, PTHLH, PTK2B, PTK7, PTPDC1, PTPN1, PTPN13, PTPN3, PTPN5, PTPRN, PTPRO, PTX3, PWWP3B, PXK, PYCR1, PYGM, R3HDM1, RAB10, RAB11FIP5, RAB13, RAB2B, RAB3B, RAB3IP, RAB9A, RAB9B, RAG1, RALGPS1, RALGPS2, RAMP1, RANBP9, RAP1GAP, RAP2B, RAP2C, RAPGEF4, RARRES2, RASAL1, RASD2, RASGEF1A, RASGEF1B, RASGRF1, RASGRF2, RASGRP1, RASGRP2, RASL10B, RASL11B, RASL12, RASSF4, RASSF5, RB1CC1, RBFOX1, RBM12, RBM15B, RBM20, RBM24, RBMX, RBP4, RC3H2, RCSD1, REEP4, RELL2, RELT, REM2, REPS2, RESF1, REV3L, RFTN1, RFX4, RFX5, RGCC, RGMA, RGR, RGS10, RGS14, RGS17, RGS20, RGS4, RGS5, RHBDF1, RHBDL1, RHBDL3, RHOBTB1, RHOBTB2, RIMKLB, RIMS4, RIN1, RIN2, RIPPLY1, RLBP1, RMDN3, RNASE1, RNASE6, RND2, RND3, RNF112, RNF122, RNF144B, RNF152, RNF19A, RNF2, RNPEPL1, ROBO1, ROBO3, ROCK2, ROGDI, RPH3A, RPRD1A, RPRM, RPS6KA4, RRAD, RRAGD, RRBP1, RRP36, RSBN1, RSPO2, RSPO4, RSPRY1, RTBDN, RTF1, RTKN, RTN4, RUBCNL, RUFY3, RUNDC3B, RXRG, S100A1, S100A16, S100B, S1PR1, SACM1L, SAMD14, SANBR, SAP130, SASH3, SAT1, SATB1, SATB2, SAXO6, SBK1, SCAMP2, SCAP, SCAPER, SCARA5, SCGN, SCMH1, SCN1B, SCN3A, SCN7A, SCN9A, SCPEP1, SCRG1, SCRN1, SCRT2, SCYL2, SDC1, SDC2, SDC3, SDC4, SDK1, SDR16C5, SDS, SDSL, SEC14L1, SEC14L2, SEC23A, SEC31A, SEC62, SEL1L2, SELENOP, SELPLG, SEMA3B, SEMA3F, SEMA4D, SEMA4G, SEMA5A, SEMA5B, SEMA6C, SENP7, SERINC2, SERPINA9, SERPINE2, SERPINF1, SERTAD2, SFXN2, SGO2, SH2B2, SH2D5, SH3BP1, SH3BP2, SH3GLB1, SH3RF3, SHF, SHISA2, SHISA8, SHOC2, SHTN1, SIAH3, SIDT1, SIRT2, SLA, SLAIN2, SLC10A4, SLC12A5, SLC15A2, SLC15A3, SLC17A6, SLC1A2, SLC1A4, SLC1A6, SLC20A2, SLC22A6, SLC24A2, SLC24A3, SLC25A22, SLC25A29, SLC25A37, SLC25A48, SLC27A1, SLC2A5, SLC2A6, SLC2A8, SLC30A3, SLC32A1, SLC35A4, SLC35D2, SLC35F2, SLC35F3, SLC37A4, SLC38A12, SLC39A12, SLC39A6, SLC44A3, SLC44A5, SLC47A1, SLC48A1, SLC5A2, SLC60A1, SLC6A1, SLC6A17, SLC6A2, SLC7A2, SLC9A1, SLC9A5, SLC9A6, SLC9A9, SLCO1C1, SLCO2B1, SLCO5A1, SLF1, SLIT2, SMAD3, SMAD9, SMAP2, SMARCA1, SMARCAD1, SMARCC1, SMARCD1, SMARCE1, SMIM10, SMIM13, SMIM3, SMIM43, SMIM5, SMOX, SMPD1, SMPD3, SNAI2, SNAP25, SNAP91, SNAPC3, SNCG, SNPH, SNTA1, SNTB1, SNX1, SNX16, SNX33, SNX5, SNX7, SNX8, SOCS2, SOD2, SORCS3, SOST, SOWAHA, SOWAHC, SOX10, SOX11, SOX12, SOX13, SOX4, SOX8, SP110, SP140L, SP8, SPAAR, SPAG5, SPAG6, SPARC, SPARCL1, SPAST, SPATA6, SPATS2L, SPHK1, SPI1, SPIN1, SPIN4, SPOCK2, SPOCK3, SPON1, SPON2, SPP1, SPPL3, SPRED3, SPRY4, SPSB1, SPTAN1, SPTSSB, SPX, SRC, SREBF2, SRGAP1, SRGAP2, SRGN, SRPRA, SRPX, SRPX2, SS18L1, SSBP2, SSPN, SSTR1, SSTR3, ST7, ST8SIA2, ST8SIA3, ST8SIA5, STAB1, STAC, STAM2, STAMBPL1, STAT1, STAT3, STAT5A, STAT6, STAU1, STIM1, STK26, STK3, STK32B, STMN1, STMN2, STOM, STOX1, STX4, STXBP6, SULT1E1, SULT4A1, SUN1, SUN2, SUPT4H1, SUSD3, SUSD4, SUSD5, SV2B, SVEP1, SVIP, SYAP1, SYBU, SYK, SYN1, SYN2, SYNE2, SYNGR4, SYNM, SYNPO, SYT12, SYT14, SYT17, SYT4, SYTL2, TAB3, TACC1, TACSTD2, TAF4B, TAF7L, TAL1, TAMALIN, TAPBPL, TAPT1, TAX1BP1, TBC1D16, TBC1D9, TBR1, TBXAS1, TCERG1L, TCF4, TCF7L2, TCFL5, TCP1, TCTA, TDRD3, TDRD6, TECPR1, TEF, TEKT1, TENM1, TESC, TESK2, TESPA1, TEX261, TF, TFEB, TFEC, TG, TGFB1, TGFB2, TGFB3, TGFBI, TGFBR2, TGFBR3L, TH, THAP2, THBS1, THBS4, THEM5, THEMIS2, THRB, THSD4, TIAM1, TIGD2, TIGD3, TIMP3, TIMP4, TINAGL1, TIPE3, TJP2, TLCD4, TLE3, TLN1, TM4SF1, TM4SF18, TMBIM1, TMC6, TMCO4, TMED4, TMEM100, TMEM102, TMEM108, TMEM117, TMEM119, TMEM125, TMEM131L, TMEM132A, TMEM132C, TMEM132D, TMEM150C, TMEM163, TMEM167B, TMEM176A, TMEM176B, TMEM184B, TMEM196, TMEM200A, TMEM200C, TMEM229A, TMEM255B, TMEM273, TMEM35A, TMEM38A, TMEM44, TMEM51, TMEM52, TMEM52B, TMEM65, TMEM8B, TMEM95, TMOD1, TMPRSS5, TMSB15A, TMT1A, TMT1B, TMX3, TNC, TNFAIP1, TNFRSF11A, TNFRSF1A, TNFRSF1B, TNFSF10, TNK2, TNKS2, TNNT2, TNPO1, TNPO3, TNS1, TNS3, TOLLIP, TOM1, TOM1L2, TOMM34, TOP2B, TOX, TOX3, TP53, TP53I11, TPBGL, TPCN1, TPD52L1, TPI1, TRA2B, TRAF3IP2, TRAF4, TRAM1L1, TRDMT1, TREM2, TREML1, TREX1, TRH, TRHDE, TRIM13, TRIM2, TRIM22, TRIM23, TRIM24, TRIM36, TRIM37, TRIM62, TRIM67, TRIQK, TRMT5, TRO, TRPC4, TRPM2, TRPM6, TSKU, TSPAN14, TSPAN15, TSPAN2, TSPAN31, TSPAN33, TSPAN4, TSPYL2, TTC23, TTC28, TTC33, TTC39B, TTC7B, TTC9, TTYH2, TUBA1C, TUBA4A, TUBA8, TUBB2B, TUBB3, TUBG2, TUNAR, TUSC3, TXLNB, TXNRD1, TXNRD3, TYRO3, TYROBP, UBAP2, UBE2R2, UBTD1, UBTD2, UFM1, UGT8, UIMC1, ULK2, UMAD1, UNC5A, UNC5B, UQCC1, USHBP1, USP15, USP2, USP21, USP22, UST, VAMP1, VAMP2, VAMP3, VAPB, VASH2, VAV2, VAV3, VCAN, VEGFC, VEPH1, VGF, VIP, VIPR1, VIT, VMA21, VPS36, VPS50, VPS8, VRK1, VSIG4, VSIR, VSNL1, VSTM4, VTA1, VWA5A, VWA5B2, VWC2L, VWDE, VXN, WAC, WASF1, WASL, WBP1L, WDR48, WDR6, WDR76, WEE1, WFIKKN2, WFS1, WHRN, WIPF1, WNK3, WNT10A, WNT10B, WNT2B, WNT4, WNT5A, WNT6, WNT9A, WSCD1, WSCD2, XKR7, XPR1, YBX2, YIPF5, YJEFN3, YPEL2, ZBED8L, ZBTB10, ZBTB34, ZBTB42, ZBTB46, ZBTB7A, ZBTB7B, ZBTB7C, ZC3H7A, ZC3H8, ZCCHC12, ZCCHC18, ZCCHC24, ZDHHC1, ZDHHC14, ZDHHC2, ZDHHC22, ZDHHC23, ZFP2, ZFP28, ZFP36, ZFP36L1, ZFP36L2, ZFP69, ZFP69B, ZFP82, ZFP90, ZFYVE21, ZFYVE28, ZIC1, ZMAT3, ZMYM2, ZMYND11, ZMYND8, ZNF180, ZNF197, ZNF250, ZNF280D, ZNF282, ZNF3, ZNF300, ZNF319, ZNF345, ZNF365, ZNF385A, ZNF385B, ZNF420, ZNF512B, ZNF536, ZNF549, ZNF586, ZNF606, ZNF616, ZNF627, ZNF641, ZNF711, ZNF74, ZNF84, ZRANB1, ZSCAN2, ZSCAN9
